Paper: PMC10875759
Source: Rummagene, which extracts columns of genes from supplementary tables. Genes are given as human symbols even where the study used another organism, and not in the table's order.

Column: 12876_2024_Article_3162.nxml-Table_2-Nearest_gene
Genes (8): BLTP1 CLEC16A FOXP1 PRKD2 RNF123 SGSM1 SH2B3 TTC34
